Paper: PMC11193738 (part 1 of 3)
Gene lists read by software from the paper's tables and supplementary files (Rummagene). Names were converted to human gene symbols, whatever the organism studied; row order is not kept.

Column: 41467_2024_48647_MOESM1_ESM.pdf-3-Gene_Locus
Genes (17): ABCD3, ACY3, AKAP1, CDKN2AIP, COBLL1, GAD2, GAPDH, GPR39, HAAO, HGD, HNF1A, HNF4A, HOPX, MAP3K11, NR5A2, USH1C, VIL1

Column: 41467_2024_48647_MOESM1_ESM.pdf-4-Unnamed_0
Genes (18): ABCD3, ACY3, AKAP1, CDKN2AIP, COBLL1, EEF1A1, GAD2, GPR39, HAAO, HGD, HNF1A, HNF4A, HOPX, MAP3K11, NR5A2, PAX4, USH1C, VIL1

Column: 41467_2024_48647_MOESM4_ESM.xlsx-D14_PP-Unnamed_6
Genes (117): ABCC4, ABCD3, ACTN4, AHCY, AIPL1, AKAP13, ANTXR2, AP1S3, ARHGAP42, ATP13A5, AVPI1, CADM1, CALCOCO2, CAPZA2, CARD10, CCNG1, CCNY, CCSER1, CD109, CGN, CHD1L, CIDEB, CMTM8, CNTNAP2, COBL, COX16, CRACD, CSMD3, CT83, DAGLA, DENND2B, DOK6, EEF1A1, EIF2AK4, EPB41L5, FAM76B, FHIP1A, FRYL, GALNT13, GATA4, GBE1, GDAP1, GJA1, GPC5, GUCA1B, HAAO, HINT1, HIPK2, HMOX1, ITSN2, KCNJ6, KDM6B, KIF3B, KLHL13, LGSN, LIG4, LMNTD1, LRCH3, LRRC1, LRRC70, MAP3K11, MDGA2, MED18, MEX3B, MEX3C, MGAT4C, MGST2, MORF4L1, MS4A8, MYO10, NDST3, NDUFA5, NLGN1, NR1I2, NRIP1, PAX4, PELI2, PGM1, PKDCC, POU2AF1, PRAG1, PSMD1, PXN, RAB17, RBM47, REG4, RICTOR, RSRC1, SCAF11, SELENOP, SEMA3A, SERPINB1, SIPA1L3, SLC25A38, SLC35D2, SLC7A14, SLC8A1, SLCO2B1, SMURF1, SOS1, SPAG17, SPAG6, SPATA6, SUPT6H, SYNJ2, TBPL1, TBX3, TEP1, TLL1, TLN2, TRAM1L1, TRPS1, TTLL2, VPS13B, VRTN, WDR7, ZBTB20

Column: 41467_2024_48647_MOESM4_ESM.xlsx-D20_EP-Unnamed_6
Genes (136): ABCD3, ABLIM1, ACTN4, ADAMTSL1, ADGRG1, AKAP9, ALOX12B, AMPD3, ANG, AP1S3, APOA4, AQP11, ARID3A, ARNT2, ARPP21, BTBD19, C1orf210, CADM1, CALCOCO2, CALM3, CAPZA2, CARD10, CCDC25, CDC42BPA, CDH17, CDIP1, CIDEB, CLIP2, CLRN3, CMTM8, CNNM3, CR2, DAGLA, DENND2B, DHRS3, DLGAP1, DNAJB1, DPP6, EEF1A1, EEIG2, EIF6, ENC1, ENPP6, ENPP7, EPS8L2, FAM131C, FBXL12, FOXA1, FOXK2, GJA1, GNG4, GRB2, GUCA1B, HAAO, HMOX1, HNF1A, HS3ST2, IDNK, IDO2, IGF2BP3, INF2, IWS1, KCNE2, KIF21A, KLF4, KLHL38, KNL1, LRCH3, LRP5, LRRC1, MAB21L3, MAP7, MAPK14, MAPK8, MAPKAP1, MGST2, MICAL2, MYO10, NCOA4, NEO1, NFKB1, NHERF1, NIBAN1, NMBR, NOSIP, NR0B2, NRIP1, P4HA3, PABPN1, PALM2AKAP2, PAOX, PAX4, PCED1B, PELI2, PEMT, PGM1, PIK3CB, PKDCC, POU2AF1, PSMD1, PTGIS, PTP4A1, PTPRF, PTPRZ1, RAB17, RBM47, SCAF11, SELENOP, SERPINB1, SH3BP4, SIRPA, SKIL, SLC2A8, SLC35D2, SLCO2B1, SMIM24, SNX7, SPRED1, SSPN, ST18, SUPT6H, SYNDIG1, SYNJ2, TACR2, TBC1D22A, TEP1, TMBIM1, TRAP1, TSC22D1, TTLL2, UPP2, VDAC1, VEGFA, VIL1, WFDC10A, ZNF92

Column: 41467_2024_48647_MOESM4_ESM.xlsx-D35_BLC-Unnamed_6
Genes (316): A1CF, ABCD3, ABLIM1, ACY1, ACY3, ADAMTSL1, ADGRG1, AGBL1, AGT, AGXT, AHCY, AKAP13, AKAP9, ALOX12B, AMER3, AMPD3, ANAPC5, ANXA4, AP1AR, AP1S3, APBA1, APOA4, ARHGEF28, ARID2, ARID3A, ARL4A, ASS1, ASTN2, ATP13A3, ATXN7, AUH, BANK1, BBOX1, BCKDHB, BCL2L10, BCL2L12, BCL3, BFAR, BIRC2, BIRC6, BTBD16, C1QTNF8, CACNA1A, CADM1, CALCOCO2, CALM3, CAPZA2, CARD10, CARHSP1, CASZ1, CCDC88A, CCN2, CCNY, CD82, CDC42BPA, CDCP1, CDH11, CDH17, CDKN2AIP, CFAP299, CIDEB, CLIC5, CLIP2, CLRN3, CLUL1, CNNM3, CNPY1, CNTNAP2, COL8A1, COPRS, COQ8B, CORO1C, COX16, CRY2, CSNK1D, CSTF2T, DAGLA, DCUN1D4, DENND1B, DENND2B, DHRS3, DIAPH3, DIP2C, DIPK2A, DLGAP1, DMAP1, DOCK6, DSP, DUSP26, DYNC2H1, EFEMP1, EIF4G3, ENC1, ENPP7, ENTPD8, EPHB1, EPS8L2, ETS1, F10, F5, FAM131C, FAM13B, FBXO27, FNIP2, FOXA1, FSCB, GADD45A, GALNTL6, GAPDH, GATM, GDI2, GIT1, GK5, GLYCTK, GNAL, GPA33, GPER1, GPRIN3, GRB2, GSDMD, GSE1, GTF2I, GUCA1B, GXYLT2, HAAO, HAPLN1, HDAC1, HDHD3, HGD, HINT1, HMGCLL1, HNF1A, HS3ST2, IDO2, IER2, IGF2BP3, IL33, IL4R, INSR, ISG15, ISL1, IWS1, KCNE2, KCNJ3, KCNMA1, KDM4D, KDM6B, KIF3B, KLC4, KLF4, KLF9, LHFPL2, LHPP, LMBRD1, LRCH3, LRIG3, LRP5, LRRC1, LTV1, MACF1, MAFB, MAP3K11, MAP7, MAPK14, MARK2, MED18, MED29, MIDEAS, MMS22L, MTHFD1L, MTSS1, MUTYH, MVP, MYO10, MYO16, NAMPT, NCOA4, NDST1, NEK6, NEK7, NFKB1, NHERF1, NIBAN1, NOC3L, NOL4, NOSIP, NRIP1, NT5C3A, NTS, NXPH1, ODF2L, PABPN1, PAOX, PARD3B, PAX4, PBX1, PDCD10, PDE1C, PELI2, PEMT, PGF, PHF3, PHLDB3, PHLPP1, PID1, PIK3CB, PINK1, PIPOX, PKDCC, PLAUR, PLEKHA6, PLEKHF2, PLEKHG5, PLEKHG6, PNMA2, POU2AF1, PPP1R37, PRKCD, PSMA5, PSMD1, PTBP3, PTEN, PTGIS, PTP4A1, PTPRZ1, PXN, QNG1, RAB11FIP3, RAB17, RAB32, RAMP1, RAP2A, RASSF6, RBM47, RBMX, RFK, RHOU, RIPK4, RNGTT, RPS29, RPS6KA6, SATB1, SCAF11, SCARB1, SCARB2, SEC23A, SELENOP, SERPINB1, SERTAD2, SESN2, SH2D3A, SH3GLB1, SHISA5, SIRPA, SKIL, SLC10A5, SLC25A28, SLC25A51, SLC35D2, SLC7A7, SLCO2B1, SMAGP, SMIM14, SMIM24, SMOC1, SMURF1, SNX29, SORBS1, SOX13, SPPL2A, SREBF1, SRSF4, SSPN, STIM1, STYX, SUCLA2, SUPT6H, SYNDIG1, SYNJ2, TBC1D1, TBC1D22A, TBCEL, TBX15, TBX3, TCF4, TECTB, TMBIM1, TMEM114, TMEM131L, TNFSF18, TNFSF4, TOMM20, TRAF3IP2, TRAM1L1, TRAP1, TSC22D1, TXNDC16, TXNL1, UGGT1, UPP2, UQCRHL, USH1C, USP54, VAV3, VDAC1, VEGFA, VIL1, VRTN, VWC2, WFDC10A, ZBTB48, ZFP36L1, ZNF462, ZNF541, ZNF706, ZNF83

Column: 41467_2024_48647_MOESM4_ESM.xlsx-EndoC-bH1-Unnamed_6
Genes (955): ABAT, ABCB1, ABCB4, ABCB9, ABCC9, ABCD3, ABHD14B, ABHD4, ABL1, ABLIM2, ACADS, ACCS, ACLY, ACO1, ACOT11, ACSF3, ACTR3B, ACY3, ADAMTSL1, ADCY4, ADCY8, ADD3, ADGRD1, ADGRG1, ADGRV1, ADISSP, ADSS1, AFAP1L1, AGFG2, AGPAT2, AGT, AGXT, AHCY, AHDC1, AIFM2, AKAP11, AKAP19, AKAP9, ALDH3A2, ALDOA, ALG10B, ALOX12B, ALOX5, AMBP, AMDHD2, AMER3, AMIGO3, ANKRD34B, ANKRD46, ANO6, ANXA4, AOX1, AP1M1, AP4E1, APH1A, APOB, APOC3, AQP11, ARAF, ARHGAP10, ARHGAP33, ARHGAP40, ARHGEF10L, ARHGEF18, ARID1A, ARID1B, ARID2, ARID3A, ARL5A, ARMH3, ATG10, ATL3, ATP2C1, ATRAID, AVL9, B3GAT2, BAG6, BAIAP2L1, BANF2, BARHL1, BBS12, BBS2, BCAR3, BCAS4, BCL2L1, BCL2L10, BCL2L11, BCL7C, BCL9L, BCLAF1, BDKRB2, BIRC6, BLK, BLTP3B, BMP7, BMPR2, BOK, BORCS5, BRD2, BRI3, BRSK2, BTC, C11orf96, C12orf42, C18orf21, C1GALT1C1, C1QTNF8, C1orf115, C1orf198, C1orf53, C1orf74, C8orf33, CA13, CACNA1H, CALB1, CALCOCO2, CALM3, CALU, CAMK2N1, CAMKV, CAMSAP3, CAND2, CARD10, CARHSP1, CASP6, CASTOR2, CASZ1, CBFA2T3, CBX5, CBX8, CCAR1, CCDC125, CCDC137, CCDC34, CCDC57, CCDC68, CCDC85C, CCDC93, CCL28, CCNH, CCNP, CCSER2, CD46, CD63, CDC23, CDH17, CDHR5, CDIP1, CDK10, CDK12, CDK20, CDK5RAP2, CDKL5, CDKN2AIP, CDKN2C, CELF4, CELSR3, CENPE, CENPS-CORT, CEP170B, CEP250, CERT1, CFAP126, CFAP20DC, CFAP251, CFAP298, CFAP300, CFAP418, CFAP43, CFAP46, CGAS, CHAC1, CHCHD1, CHD1, CHD2, CHD4, CHRAC1, CHST5, CIMAP1D, CIMIP2C, CLASP1, CLCN4, CLEC16A, CLIP3, CLOCK, CLYBL, CMIP, CNDP2, CNOT10, CNOT12, CNP, CNPPD1, COG3, COL20A1, COL4A2, COLEC11, COMMD5, COPZ2, CPLANE1, CPPED1, CR1L, CRAT, CREB3L2, CRYBA2, CRYBG2, CSDE1, CSNK1E, CSNK2A1, CSRNP1, CTDP1, CTDSP1, CTIF, CTNNA3, CTNS, CYB561A3, CYB5R1, CYB5R4, CYP20A1, CYTH2, CZIB, DAPK3, DAZAP1, DCAF16, DCLK1, DCLRE1C, DDB1, DDX25, DEGS2, DENND5B, DERL1, DFFB, DHCR7, DHODH, DLG1, DLG4, DMRT3, DMXL2, DNAAF3, DNAJC27, DNMT3A, DNTTIP1, DOCK6, DOT1L, DTX3L, DUSP15, DUSP18, DUSP9, DYNC1I1, DYNLRB1, DZIP1, DZIP1L, EAF2, ECEL1, ECSIT, EEF1A1, EFNA2, EHD1, EHMT1, EIF2S3, EIF4A3, EIF5A2, EIF6, ELMOD2, EMC9, EML6, EMX1, ENTPD8, ENTREP2, EPHX2, EPS8L1, EPS8L2, EPS8L3, ERGIC3, ETFA, EVI5L, EXOC7, EXTL2, F10, F2RL1, FADS2, FAM110A, FAM131C, FAM167A, FAM229A, FAR1, FBXL12, FBXL2, FBXL20, FBXL5, FBXO27, FDFT1, FGFR3, FGFR4, FICD, FIMP1, FKBP1B, FLCN, FLT3, FLYWCH2, FSCB, FSD1L, FUBP3, FYRD1, FYTTD1, GADD45G, GAPDH, GAPVD1, GAS2, GATA4, GATA5, GCHFR, GDAP1, GDF9, GDI2, GEMIN5, GEN1, GET1, GGCX, GINS1, GIT1, GJC2, GK, GLE1, GLOD4, GMPPB, GMPR, GNA11, GNAO1, GNG13, GNMT, GOLT1A, GORASP2, GPER1, GPR137, GPR142, GPR6, GPRC5C, GPT, GRID1, GRIN2D, GRTP1, GSDMD, GSE1, GSG1, GSS, GSTM4, GSX1, GTF2E2, GUCD1, H1-1, HAAO, HACE1, HADHB, HAPLN3, HBP1, HCCS, HDAC4, HEXA, HIBADH, HINT3, HIPK2, HMG20B, HMGA1, HMGB1, HMGB2, HNF1A, HNF4A, HNRNPF, HOOK2, HPCAL4, HPF1, HSPA4L, HSPB1, HSPD1, HYLS1, ID1, IDE, IFFO1, IFT52, IL10RA, IL18R1, IL5RA, ILDR2, IMPA2, INF2, ING2, INHBB, INPP4B, INPPL1, INSIG1, INTS11, INTS2, IQANK1, IQCC, ITGA3, ITGAE, ITPA, ITSN2, IVNS1ABP, JKAMP, JMJD6, JPH3, JUNB, KANSL1L, KAZALD1, KCNC3, KCNH6, KCNQ1, KCNQ2, KDM4B, KDM4C, KIF12, KIF13B, KIF18B, KIF1A, KIF21A, KLHL27, KLHL31, KLHL36, KMT5A, KNDC1, KRT15, KRT8, KRT86, KRTCAP3, LAPTM5, LBX2, LCN12, LCORL, LDAF1, LHB, LHX3, LHX8, LIG1, LIPE, LMF1, LMTK1, LONP1, LPIN3, LRATD1, LRCH1, LRIF1, LRP1, LRP5, LRRC40, LRRC74B, LSR, LYPD5, LYSMD3, LZTS1, LZTS3, MAB21L4, MACF1, MAEL, MAFA, MALL, MAMDC4, MAMLD1, MAP1A, MAP2K3, MAP3K11, MAP3K4, MAP7D1, MAPK7, MAPK8, MCAT, MCM6, MCOLN1, MDM4, MED13, MED13L, MED18, MEGF6, MELTF, METTL8, MFN2, MGAT3, MIA2, MICOS10, MICU3, MIOX, MISP, MLEC, MLPH, MLXIPL, MME, MMP11, MMP15, MMP17, MPHOSPH9, MPPE1, MPPED1, MRGBP, MRI1, MRPL20, MRPL28, MRPL42, MRPL48, MRPS25, MSI1, MSL1, MSL2, MSMO1, MSRB1, MTFR1L, MTG1, MTHFD2, MTIF3, MTUS1, MUC5AC, MYBL1, MYH14, MYLK, MYMK, MYO9A, MYT1L, NAAA, NACC2, NAP1L1, NCR3LG1, NDC1, NDRG4, NDUFAB1, NDUFAF5, NDUFS6, NEK6, NEO1, NEURL2, NEUROD1, NFIX, NFYB, NHERF1, NIBAN1, NIM1K, NIPSNAP3B, NIT1, NKTR, NLRP14, NOL10, NOL4L, NOP2, NOS3, NOTCH4, NOTUM, NPAP1, NPEPL1, NR2E1, NRBF2, NRIP1, NTRK2, NTRK3, NUDT16, NUDT2, OAS3, OBSCN, OGDH, OGDHL, OGG1, ONECUT3, ORC2, OSER1, P2RX1, PABPN1, PAFAH1B3, PALM, PAM16, PAOX, PAPOLA, PAPSS2, PAX2, PAX4, PAX5, PAX7, PCED1B, PCMTD1, PCSK2, PDCD11, PDE11A, PDE4D, PDE9A, PDIA4, PDIA5, PELO, PER1, PERP, PEX26, PGAP2, PGK1, PHACTR3, PHACTR4, PHF8, PHLDA1, PHLDB1, PIERCE1, PIGF, PIGK, PIK3R3, PIM1, PKIG, PKM, PKP4, PLCH2, PLCXD2, PLEKHA7, PLEKHG3, PLEKHG6, PLPP7, PLXNB1, PLXNB2, PNRC2, POFUT2, POLD1, POLN, POMC, POU3F2, POU6F1, PPCS, PPFIA2, PPIL2, PPP1R1A, PPP1R21, PPP2R5C, PPP4C, PRDM12, PRDM16, PRELID2, PRICKLE3, PRKAG2, PRKAR1A, PRKRIP1, PRMT2, PROSER1, PRR20E, PRRC2B, PRTN3, PSMA4, PSMC3IP, PSMD1, PTGS2, PTPRK, PTPRT, PUM1, PWP1, PXN, QNG1, RAB17, RAB24, RAB37, RABGEF1, RAD50, RAD54B, RAD9A, RALBP1, RANBP3, RANGAP1, RAP1GAP, RAPGEF1, RAX, RB1, RBBP4, REN, RFK, RHEX, RHPN1, RHPN2, RNASEH2C, RNF125, RNF141, RNF215, RNF31, ROR2, RPA1, RPH3AL, RPL15, RPL19, RPL3, RPRD1B, RPS9, RPTOR, RRBP1, RREB1, RTF2, RXFP3, RXRA, SACK1G, SACS, SAFB, SAMD4A, SCAF11, SCLT1, SCO2, SCOC, SEC24A, SEC24C, SELENOH, SELENOI, SELENOP, SELENOW, SEMA5A, SEMA6C, SENP1, SERPINB6, SERTAD1, SETX, SEZ6L, SF3A1, SF3A2, SFXN5, SGCD, SGK3, SGTA, SH2B3, SH3PXD2A, SHARPIN, SHISA5, SIPA1, SIRPA, SIVA1, SIX4, SKIL, SLC11A2, SLC12A5, SLC16A3, SLC17A9, SLC22A7, SLC25A13, SLC25A17, SLC25A27, SLC25A3, SLC25A42, SLC25A47, SLC29A2, SLC2A8, SLC30A1, SLC31A1, SLC34A3, SLC35D4, SLC35F6, SLC35H1, SLC37A1, SLC38A10, SLC38A8, SLC46A3, SLC4A11, SLC4A2, SLC6A19, SLC6A9, SLC8A2, SLC8A3, SLC8B1, SLC9A1, SLCO4C1, SMC6, SMIM15, SMIM29, SMIM43, SMYD4, SMYD5, SNTG1, SNX19, SOS1, SPATA6, SPEF1, SPHK1, SQSTM1, SRPX, SRSF3, SSBP3, SSPN, SSR1, SST, SSTR1, SSTR3, ST18, ST20-MTHFS, STARD4, STAT1, STK35, STMP1, STX1A, SUCLA2, SUSD1, SYNCRIP, SYNDIG1, SYNJ2, SYNPO, SYT13, SYT17, TACC3, TAF1D, TAOK1, TATDN3, TBC1D16, TBL1XR1, TBX18, TBX3, TBX4, TBX6, TCAF1, TCP11L1, TDP2, TDRD5, TDRKH, TDRP, TEAD1, TEF, TELO2, TET1, TFAP2B, TFAP4, TFB1M, TFDP1, TFF3, TFRC, TGFB1I1, TGFB3, THAP8, TKTL2, TLDC2, TLE4, TLR5, TM2D2, TM7SF2, TMC8, TMCO5A, TMED10, TMEM106C, TMEM108, TMEM117, TMEM120A, TMEM135, TMEM14A, TMEM18, TMEM218, TMEM39A, TMEM39B, TMEM94, TMPO, TMX1, TNFAIP3, TNFSF11, TNK1, TOB1, TOM1, TOR2A, TOX3, TP53I3, TPK1, TPO, TPP2, TPR, TPRKB, TPSG1, TPST1, TRAF7, TRAP1, TRAPPC12, TRAPPC9, TRIM25, TRIM33, TRIM37, TRIM4, TRIM42, TRIR, TRMO, TROAP, TRPC4AP, TRPV3, TSEN34, TSN, TSSC4, TTC38, TTC39B, TTLL13, TUBA4A, TUBB6, TULP3, TUT1, TWF2, U2AF2, UBA52, UBAP2L, UBE2M, UBE2V2, UFL1, UGDH, UMPS, UPP2, UQCC2, USH1C, USP3, USP39, USP7, VAMP5, VHL, VIL1, VIPR1, VPS26A, VWA3B, WASF2, WDHD1, WDR12, WNT11, WRN, WSB1, WWOX, XKR5, XKR8, XPO7, XPR1, XYLB, YAE1, YBX2, YBX3, YIPF5, YTHDF2, YWHAQ, YWHAZ, ZBTB17, ZBTB48, ZC3HAV1, ZFAND2B, ZFAT, ZFP36L1, ZFYVE21, ZHX1, ZHX3, ZIC4, ZKSCAN2, ZNF134, ZNF181, ZNF219, ZNF23, ZNF234, ZNF250, ZNF287, ZNF292, ZNF300, ZNF337, ZNF433, ZNF436, ZNF441, ZNF445, ZNF557, ZNF580, ZNF628, ZNF629, ZNF672, ZNF697, ZNF768, ZNF83, ZNF92, ZNHIT3, ZNRD2, ZSCAN30

Column: 41467_2024_48647_MOESM4_ESM.xlsx-Islets-Unnamed_6
Genes (1221): A1CF, ABAT, ABCC3, ABCD3, ABCF2, ABHD2, ABLIM1, ABLIM2, ABTB2, ACAA1, ACBD4, ACO1, ACTN4, ACY1, ACY3, ADAMTS6, ADAMTSL1, ADCY9, ADGRG6, ADGRL2, ADGRL3, ADRB3, AFF1, AFF2, AGBL3, AGFG2, AGPAT1, AGPAT2, AGPAT4, AGTRAP, AHCY, AHDC1, AHR, AK2, AK7, AKAP13, AKAP9, AKR1C1, AKR1C2, AKR1C3, AKR1C4, AKR1C8, AKTIP, ALOX12B, ALOXE3, AMBP, AMN1, AMPD3, ANG, ANK1, ANK3, ANKH, ANKRD26, ANKRD46, ANKRD55, ANKRD6, ANO4, ANXA10, ANXA9, AP1AR, AP1S3, AP3D1, APOA4, APPL2, AQP11, ARAP2, ARHGAP1, ARHGAP12, ARHGAP21, ARHGAP35, ARHGAP42, ARHGDIA, ARHGEF10L, ARHGEF28, ARID1A, ARID5A, ARL14, ARL4A, ARL5A, ARL5B, ARLN, ARMC3, ARRDC4, ASB7, ASS1, ASTN2, ATAD2B, ATF7IP, ATP13A3, ATP1A1, ATP1B1, ATP8B4, ATRN, ATXN7, ATXN7L3, AUH, AXIN2, AZGP1, B3GNT3, B3GNT5, BAAT, BANF2, BCAR3, BCAS3, BCL2L12, BCL3, BCL6, BCL7C, BCLAF1, BCO2, BIRC2, BLOC1S5, BNIP5, BOD1L2, BRI3, BRINP3, BRIP1, BTBD16, BTBD19, C17orf100, C1GALT1, C1QTNF6, C1orf105, C1orf115, C1orf21, C1orf210, C6orf132, C6orf89, CA13, CA9, CACNG1, CADM1, CADPS2, CALCOCO2, CALD1, CALM3, CALML4, CAMSAP3, CAPN12, CAPN6, CAPN8, CAPZA2, CARD10, CARHSP1, CAST, CATSPERB, CBLN2, CCDC142, CCDC150, CCDC68, CCDC73, CCDC85C, CCDC90B, CCDC91, CCDC93, CCL20, CCN1, CCN2, CCNT2, CD180, CD2BP2, CD3E, CD6, CD68, CD82, CD84, CD9, CDC14B, CDC42BPA, CDC42EP4, CDH1, CDH11, CDH17, CDH2, CDHR2, CDIP1, CDK10, CDK5RAP2, CDKN2AIP, CDV3, CEP192, CEP295, CEP57L1, CERS2, CFAP20DC, CFAP91, CFB, CFDP1, CFLAR, CHCHD2, CHD2, CHD6, CHD9, CHKA, CHMP4B, CHN2, CHRAC1, CIBAR1, CIDEB, CLCN2, CLDN1, CLDN14, CLDN23, CLDN24, CLIP2, CLMN, CMC1, CNNM3, CNOT1, CNPY1, CNTNAP2, CNTNAP5, COA1, COA4, COG1, COL12A1, COL13A1, COL4A2, COL8A1, COPB1, COPS4, COQ5, COQ8B, CORO1C, COX16, COX18, CPNE8, CPPED1, CR2, CRACD, CRAT, CREBRF, CRK, CRTAC1, CRY2, CRYM, CSAD, CSMD1, CSMD2, CSNK1D, CSRNP1, CSTF1, CTLA4, CTNNB1, CTPS1, CTSH, CTTNBP2NL, CUEDC1, CWC22, CXXC4, CXXC5, CYB5A, CYB5R3, CYCS, CYP3A43, CYP4A11, CYP7B1, CYRIA, CYTH1, CYTH4, DAB2, DAB2IP, DAGLA, DAPK3, DCAF11, DCLK3, DCTN6, DCUN1D4, DDAH1, DDX47, DECR2, DEGS2, DENND1C, DENND2B, DERL1, DHRS12, DHRS3, DIAPH3, DIDO1, DIP2C, DIXDC1, DKK2, DLG3, DLGAP1, DLGAP4, DMAP1, DNAH12, DNAH9, DNAJB11, DNAJC22, DNAJC7, DNM3, DNMT3A, DOCK1, DOCK5, DOCK9, DOK4, DONSON, DPH3, DSP, DUSP15, DUSP16, DUSP6, DYNLRB2, DYRK3, ECHDC3, ECSIT, EDN1, EED, EEF1A1, EFCAB12, EFCAB9, EFHB, EFNA1, EGLN3, EHD1, EIF2AK3, EIF2AK4, EIF2B4, EIF2S3, EIF4B, EIF4EBP1, EIF4EBP3, EIF6, ELAC1, ELF3, ELL, ENC1, ENKUR, ENPP6, ENTPD2, EPAS1, EPC1, EPHA2, EPHX2, EPS8L2, ERBB3, ERBB4, ERCC4, ERI3, ERLN, ERN1, ESCO2, ESR1, ESRRG, ESX1, ETS1, ETS2, ETV4, EXT1, EXTL3, F11, F11R, F2RL1, F5, FAM110B, FAM110C, FAM131C, FAM161B, FAM167A, FAM20B, FAM241A, FAM47E, FAM50B, FAR2, FARP2, FAT1, FBLIM1, FBRS, FBXL12, FBXL2, FBXO33, FBXW11, FGD2, FGD4, FGFR3, FHAD1, FHIP1A, FHL2, FHOD3, FMC1, FMN1, FNIP2, FRMD4B, FRMD6, FRMPD2, FRMPD4, FSTL4, FTH1, FYN, FZD5, GAB1, GABARAPL1, GABBR2, GABRE, GADD45A, GALNT5, GAMT, GATA4, GATM, GBA1, GDF15, GDF6, GDI2, GDPD2, GEM, GET1, GFI1, GGCT, GLIS3, GMPPA, GNA13, GNAI2, GNAL, GNAQ, GNGT2, GNLY, GOLGA4, GPA33, GPATCH2, GPBP1, GPHN, GPM6A, GPR142, GPR37, GPRC5C, GPRIN3, GPX4, GRAMD2B, GRB2, GREB1L, GREM1, GRID1, GRM7, GRTP1, GSDMD, GSE1, GSTA2, GTF2IRD1, GUCA1B, GUCA2B, GUCD1, GUCY1A1, GXYLT2, HAAO, HACE1, HADHB, HAPLN1, HBP1, HCN4, HDAC1, HDHD3, HECTD1, HELZ, HGD, HHLA2, HIBADH, HINT1, HIVEP2, HLA-F, HMGCL, HMGCLL1, HMGCS1, HMOX1, HNF1A, HNRNPA3, HOMER2, HOOK2, HPSE2, HS3ST2, HS6ST1, HSD17B11, HSPD1, HUNK, HUS1B, IDO2, IDS, IER2, IFNAR2, IFNGR1, IFT80, IHH, IL15, IL1R1, IL1RAP, IL20RB, IL32, IL4R, IL6R, ILRUN, INAVA, INF2, ING2, INHBB, INO80D, INPP1, INPP4B, INSIG1, INSIG2, INSR, IP6K2, IQCN, IQGAP2, IRAK1BP1, IRF2BP2, IRF2BPL, ISG15, ITGA4, ITGB6, ITIH5, ITPK1, ITPRID1, IVD, IWS1, JDP2, JMJD1C, JPH3, JUNB, KALRN, KANK1, KANSL1L, KANSL3, KAT8, KAZN, KCNE2, KCNJ15, KCNK1, KCNMA1, KCNQ3, KCNS2, KCTD15, KCTD3, KDM4C, KDM6B, KHDRBS1, KIAA0930, KIAA1671, KIF21A, KIF3B, KIF3C, KLF16, KLF4, KLF9, KLHDC2, KLHL27, KLHL38, KNL1, KPNA7, KRT37, KRT8, KSR1, KSR2, LAMA2, LAMB1, LAPTM5, LARGE1, LASP1, LAT2, LBH, LCOR, LDHA, LEAP2, LGALS4, LHFPL2, LHFPL3, LHPP, LIG4, LIMA1, LIMS1, LIMS3, LIMS4, LIN9, LIPG, LIPH, LIPI, LITAF, LMBRD1, LMTK2, LNX1, LNX2, LONRF3, LPIN1, LPIN2, LPIN3, LPP, LRCH3, LRIG3, LRMDA, LRP1, LRP5, LRRC1, LRRC40, LRRC58, LRRC75A, LRRTM3, LSAMP, LTV1, LYPLA1, LYSMD3, MAB21L3, MACF1, MAGI3, MAMSTR, MAN1A1, MANBA, MANSC1, MAP1B, MAP2K3, MAP3K11, MAP3K13, MAP3K14, MAP4K4, MAP7, MAP7D2, MAPK8, MARCKS, MARK2, MBD4, MBNL1, MDM4, MED18, MED29, MEGF9, MEIOC, METTL4, MFN2, MFSD2A, MGAM2, MGAT1, MGAT5, MICAL2, MIDEAS, MIOX, MISP, MIX23, MLIP, MMUT, MN1, MNMIP1, MOB3B, MOGAT1, MON2, MORN3, MOV10, MPRIP, MRO, MRPL13, MRPL18, MRPL20, MRPS24, MSL1, MSR1, MTA3, MTAP, MTHFD1L, MTMR11, MTRR, MUC13, MVP, MYH7, MYL12B, MYO10, MYO18B, MYOCD, MYSM1, MYZAP, NAA15, NADK2, NAV3, NBR1, NCOA2, NCOA4, NCOR1, NDC1, NDEL1, NDST4, NDUFV2, NEDD9, NEK1, NEK6, NEO1, NFATC4, NFIB, NFKB1, NFKBIZ, NFX1, NGEF, NHERF1, NIBAN1, NIBAN2, NID1, NKAIN1, NLRC5, NLRP14, NNT, NOL4, NOL6, NOSTRIN, NPAS2, NPNT, NPTN, NR0B2, NR1D1, NR5A2, NRCAM, NRIP1, NRSN1, NT5C3A, NTNG2, NUDT12, NUDT16, NUDT2, NUFIP1, NUMB, OCIAD2, OLFM3, OPA1, OPA3, OPCML, OPRM1, OPTC, OR2M3, ORC2, OSBP, OSGIN1, OSR1, OTOS, OTUD7B, P2RX4, P4HA3, PABPN1, PACS1, PALM2AKAP2, PALM3, PAOX, PAPPA, PARN, PARP1, PARP4, PAX4, PBLD, PBX1, PBX3, PCED1B, PCSK1, PDE11A, PDE1C, PDE7B, PDGFA, PDLIM5, PELI2, PEMT, PERP, PEX10, PEX26, PFKP, PGAP4, PGM1, PHETA1, PHF3, PHF8, PHLDA1, PHLDB2, PHLPP2, PIK3C2A, PIK3CB, PINK1, PIP5K1B, PIPOX, PITPNM1, PKDCC, PKP4, PLA2G4C, PLB1, PLCB1, PLD5, PLEKHA1, PLEKHA5, PLEKHA6, PLEKHF2, PLEKHG2, PLEKHG3, PLEKHG7, PLIN2, PLLP, PLN, PLPP3, PLPP4, PLPPR4, PLS1, PLXNA2, PMM1, PNMA2, PNPLA1, PNPLA2, PNRC1, POLD4, POMGNT2, POP5, POU2AF1, PPARG, PPFIBP2, PPIL2, PPIP5K2, PPM1B, PPP1R16A, PPP1R1C, PPP1R2, PPTC7, PRDM16, PRKACA, PRKCD, PRKCE, PRKCH, PRKD1, PRL, PRLR, PRR13, PRR15L, PRRC2B, PRSS35, PRTFDC1, PSMA5, PSMA6, PSMD1, PSMG1, PTBP1, PTEN, PTP4A1, PTPRF, PTPRZ1, PTRH2, PXN, QNG1, QRFPR, RAB11FIP4, RAB17, RAB32, RAB37, RAB5B, RAB5IF, RAB8B, RABGGTB, RABL3, RAD51AP2, RAD51B, RALB, RAMP1, RAP1A, RAPGEF1, RAPGEF2, RAPH1, RARA, RASAL2, RASSF6, RBM42, RBM43, RBM47, RBM7, RBMS3, RBMX, RCAN1, RCOR2, RDH12, RDH5, REEP3, REG1A, REG4, RERGL, RFK, RFX4, RGS21, RGS3, RHEX, RHOBTB2, RHOC, RHOF, RHOU, RHPN2, RICTOR, RIPK1, RIPK4, RMND5A, RND1, RNF170, RNF19B, RPS10-NUDT3, RPS27, RREB1, RSPH14, RUNX1, SACK1F, SACK1G, SAR1B, SAT1, SCAF11, SCAP, SCARB1, SCARB2, SCOC, SEC16B, SEC24C, SEC63, SELENOP, SEMA3A, SEMA3B, SEMA6A, SEPSECS, SERINC5, SERPINB1, SERPINE2, SERTAD2, SETBP1, SETD5, SETX, SF1, SGCE, SGK1, SGPL1, SH2D4A, SH3BGRL2, SH3BP4, SH3GLB1, SH3RF1, SHANK2, SHC1, SHISA5, SHISAL2A, SHLD1, SHQ1, SHROOM3, SIAH1, SIL1, SIPA1L3, SIRPA, SIVA1, SKAP1, SKIL, SLC10A5, SLC13A1, SLC16A10, SLC16A4, SLC20A2, SLC22A2, SLC22A9, SLC25A10, SLC25A13, SLC25A16, SLC25A25, SLC25A42, SLC25A45, SLC25A5, SLC25A51, SLC28A1, SLC2A1, SLC2A13, SLC2A8, SLC30A1, SLC31A1, SLC33A1, SLC35D2, SLC39A11, SLC39A14, SLC39A8, SLC40A1, SLC41A2, SLC4A1AP, SLC4A2, SLC67A1, SLC7A11, SLCO2B1, SLCO4A1, SLITRK1, SLMAP, SMAD3, SMAD4, SMAGP, SMC6, SMCO2, SMCO4, SMIM12, SMIM14, SMIM24, SMNDC1, SMPD1, SMPDL3A, SMURF1, SMURF2, SNRPA, SNX29, SNX5, SNX9, SOAT2, SOD2, SORBS1, SORL1, SOS1, SOWAHB, SOX13, SOX6, SP1, SP4, SPAG17, SPATA13, SPATS2L, SPIDR, SPINT2, SPPL2B, SPRED1, SPRED2, SPRYD7, SPTBN1, SRC, SREBF2, SRPX, SRSF5, SSPN, SSR3, SSTR1, ST18, ST3GAL1, ST3GAL2, ST3GAL6, STAP2, STARD13, STEAP3, STK11IP, STK24, STK40, STN1, STON2, STX3, SUCLA2, SUN2, SUOX, SUPT6H, SUSD1, SV2C, SVIL, SYN3, SYNCRIP, SYNGR2, SYNJ2, TAC4, TAF3, TAFA2, TAGLN2, TANC1, TANK, TBC1D22A, TBCA, TBCD, TBL1X, TBX15, TCAF1, TCEAL4, TCEANC, TCF19, TCF20, TCF7L2, TEAD1, TECTB, TENT4B, TENT5A, TEP1, TFPI, TGFBR2, THADA, THEMIS, TICAM1, TJP3, TLE1, TLE3, TLN2, TLR5, TMBIM1, TMC1, TMC7, TMCO4, TMEM125, TMEM131L, TMEM135, TMEM14C, TMEM17, TMEM176B, TMEM177, TMEM181, TMEM184A, TMEM218, TMEM220, TMEM232, TMEM41B, TMEM54, TMOD3, TMPRSS2, TMT1B, TNFRSF11A, TNFRSF1A, TNFRSF21, TNFSF11, TNFSF15, TNIK, TNS1, TNS3, TOB1, TOGARAM1, TOMM20, TPD52, TPRN, TPST1, TRAF5, TRAF6, TRAF7, TRAK1, TRAP1, TRAPPC11, TREH, TRERF1, TRIM2, TRIM25, TRIM36, TRPC6, TRPC7, TSC22D1, TSEN34, TSHZ1, TSLIG1, TSN, TSNARE1, TSPAN1, TSPAN13, TSPAN14, TSPAN3, TTC17, TTC38, TTC7A, TUSC3, TXNDC11, TYW3, UACA, UBALD2, UBC, UBD, UBE2H, UBE2QL1, UBE2V2, UBN2, UBTF, UGDH, UGT2A2, UPK2, UPP2, UQCRHL, USH1C, USP31, USP47, USP54, VARS2, VDAC1, VEGFA, VIL1, VMP1, VPS13D, VRTN, WDR11, WDR25, WDR70, WDR72, WEE1, WFDC10A, WNK1, WNK2, WSB1, WSB2, WWC1, XPC, XPNPEP1, XPO1, XPO6, XYLB, XYLT1, YWHAZ, YY1, ZBTB10, ZBTB16, ZBTB38, ZBTB7B, ZC3H12A, ZC3H4, ZC3H6, ZDHHC21, ZFAND2B, ZFP36L1, ZFP36L2, ZFPM2, ZFYVE19, ZHX2, ZHX3, ZKSCAN1, ZMAT3, ZMYND8, ZNF219, ZNF267, ZNF3, ZNF441, ZNF444, ZNF516, ZNF564, ZNF600, ZNF704, ZNF706, ZNF764, ZNF782, ZNF813, ZNF816-ZNF321P, ZNF83, ZNF844, ZNF92, ZPBP, ZSCAN32, ZZEF1
